Gene lists read by software from the paper's tables and supplementary files (Rummagene). Names were converted to human gene symbols, whatever the organism studied; row order is not kept.

Genes (29): ACSL1, ACSL4, ALOX15, ATG5, ATG7, BACH1, CYBB, DPP4, FDFT1, IREB2, LPCAT3, MAP1LC3A, MAP1LC3B, MAP1LC3C, NCOA4, NOX1, NOX4, PHKG2, POR, PRNP, SAT1, SLC11A2, SLC1A5, SLC38A1, SLC39A14, TF, TFRC, VDAC2, VDAC3
Column: 40364_2025_746_MOESM1_ESM.xlsx-Table_S2-Unnamed_1

Genes (27): ACSL3, AIFM2, AKR1C1, AKR1C2, AKR1C3, CBS, CHMP5, CHMP6, CISD1, COQ2, CTH, FTH1, FTL, FTMT, GCH1, GCLC, GCLM, GPX4, GSS, HMGCR, HSPB1, PCBP1, PCBP2, SLC3A2, SLC40A1, SLC7A11, TXNRD1
Column: 40364_2025_746_MOESM1_ESM.xlsx-Table_S2-Unnamed_2

Paper: PMC11863437
